Paper: PMC9886283 (part 52 of 238)
Gene lists read by software from the paper's tables and supplementary files (Rummagene). Names were converted to human gene symbols, whatever the organism studied; row order is not kept.

Column: Table1.XLSX-target_module_up_symbol-Unnamed_227
Caption: Click here for additional data file
Genes (2381): AACS AAK1 AASDHPPT AATF ABCA6 ABCB7 ABCC4 ABCC5 ABCC9 ABCE1 ABCF1 ABCF3 ABHD3 ABHD4 ABHD5 ABHD6 ABI1 ABR ACACA ACAD10 ACBD3 ACKR3 ACLY ACOT11 ACOT8 ACOT9 ACSL3 ACTN3 ACTR10 ACTR1A ACTR1B ACTR2 ACVR2A ACVRL1 ADAM23 ADAMTS6 ADAMTS9 ADAMTSL2 ADARB2 ADAT1 ADCY1 ADCY2 ADCY9 ADGRB2 ADGRE5 ADGRG1 ADGRG2 ADH1A ADH1B ADISSP ADPGK ADRB1 ADRB2 AFF1 AFG3L2 AGAP1 AGAP2 AGBL5 AGK AGO3 AGPS AGR2 AHNAK AHSA1 AIRIM AK2 AKAP12 AKAP5 AKAP6 AKAP8L AKR1C2 AKT1 ALDH9A1 ALG3 ALG8 ALMS1 ALS2CL AMD1 AMDHD2 AMMECR1 AMOT AMPH AMT ANAPC1 ANAPC10 ANAPC5 ANGPTL2 ANGPTL4 ANGPTL7 ANK1 ANKH ANKMY1 ANKRD17 ANO10 ANP32A ANXA6 ANXA7 AOPEP AOX1 AP1S2 AP4E1 AP4S1 APBA2 APBB3 APC2 APH1B APOBEC3C APOBR APPL2 APRT AQP3 ARAF ARC ARF1 ARFIP1 ARFIP2 ARHGAP11A ARHGAP19 ARHGAP24 ARHGAP45 ARHGEF16 ARHGEF2 ARHGEF4 ARHGEF5 ARID3B ARID5B ARL1 ARL14 ARL15 ARL2BP ARL4C ARL6IP1 ARL6IP4 ARL6IP5 ARMC7 ARMCX6 ARMH3 ARPC1A ARPP21 ARRB1 ARSA ARSJ ARVCF ASF1B ASIC2 ASNS ASTN1 ASXL1 ATF3 ATF4 ATF7IP ATG2A ATG5 ATOX1 ATP1A3 ATP2A3 ATP2B2 ATP5MC1 ATP5MJ ATP5PF ATP6V0E2 ATP6V1H ATP8B2 ATP8B4 ATR ATRAID ATRNL1 ATXN1 ATXN10 ATXN2 AUTS2 AVEN AVPI1 AVPR1A AXIN1 AXL B2M B3GALNT1 B3GALT4 B4GAT1 B9D1 BABAM1 BACE2 BAG3 BAG5 BAHD1 BAIAP3 BAK1 BANF1 BARX2 BATF3 BAX BAZ1B BBIP1 BCAN BCCIP BCL10 BCL11A BCL2L13 BDNF BECN1 BEX4 BFAR BHLHE40 BIN3 BIRC5 BLCAP BLMH BMERB1 BMP1 BMP4 BMP7 BMPR2 BNIP3 BNIP3L BOLA1 BRAF BRAP BRCA1 BRCC3 BRD1 BRF1 BRINP3 BRMS1 BRSK2 BRWD1 BST1 BTBD1 BTBD3 BTBD8 BTD BTF3 BTG1 BTG3 BTRC BUB1B BUD23 BZW1 C11orf24 C19orf53 C1GALT1 C1QL1 C1S C1orf159 C1orf174 C1orf21 C1orf35 C1orf50 C21orf91 C2CD2 C2CD2L C2CD3 C4BPB C5orf15 C6orf62 C9orf40 CA10 CACFD1 CACNA2D1 CACNA2D3 CACNB3 CACNB4 CACNG2 CACNG3 CADM1 CALCOCO1 CALD1 CALM3 CALU CAMK1G CAMKV CAMTA2 CANX CAP1 CAPNS1 CAPRIN1 CAPZA2 CARS1 CARTPT CASC3 CASK CASP1 CASP10 CASP2 CASP4 CASQ1 CAT CBFB CBLB CBLC CBR3 CBX1 CBX3 CBX5 CBX7 CCDC15 CCDC177 CCDC22 CCDC59 CCDC92 CCDC93 CCK CCL2 CCN4 CCNA1 CCNA2 CCND1 CCND3 CCNE2 CCNF CCNG1 CCNG2 CCNJL CCR4 CCS CCT2 CCT3 CCT4 CCT7 CCT8 CD28 CD320 CD40 CD44 CD5 CD58 CD59 CDA CDADC1 CDC123 CDC23 CDC25A CDC42BPB CDC42SE1 CDC73 CDH1 CDH15 CDH16 CDH19 CDH2 CDH20 CDH22 CDK1 CDK11A CDK14 CDK19 CDK2 CDK2AP1 CDK3 CDK5R1 CDKL3 CDKN1A CDKN2AIP CDKN3 CEBPD CEBPZ CELSR3 CENPA CENPE CEP170 CEP290 CERK CERS4 CES1 CFAP20 CFAP410 CFAP46 CFB CFP CGRRF1 CHAC1 CHAF1B CHD4 CHD5 CHD9 CHEK1 CHERP CHKB CHMP3 CHMP6 CHN1 CHP1 CHPF CHRNA10 CHST15 CIAO3 CIRBP CIRSR CKAP5 CKB CKS2 CLCN3 CLCN5 CLDN8 CLEC16A CLEC7A CLIC2 CLIC5 CLIP3 CLMN CLN3 CLN6 CLPX CLSTN2 CLUH CMKLR1 CNDP2 CNKSR1 CNN1 CNNM1 CNNM2 CNPY3 CNTLN COA1 COA4 COASY COBLL1 COG4 COL13A1 COL15A1 COL18A1 COL4A3 COL4A5 COMMD4 COMMD9 COPB1 COPB2 COPS6 COQ10B COQ8A CORO1B CORO1C COX10 COX15 COX6C CPNE6 CPPED1 CPSF6 CPTP CPVL CRB1 CREB3 CREB5 CRELD1 CRHR1 CRIP1 CRMP1 CROT CRY2 CRYBG3 CRYZ CSDC2 CSE1L CSF1 CSF1R CSF3R CSGALNACT1 CSPP1 CSRNP2 CST6 CTBP1 CTC1 CTDP1 CTNNAL1 CTNND2 CTNS CTSB CTSC CTSD CTSE CTSF CTSK CTSS CUEDC2 CUL2 CUL7 CUX2 CWC25 CXCL12 CXCL5 CXCR3 CXXC4 CYB5R3 CYP1B1 CYP2D6 CYP46A1 CYP4F11 CYTH1 CYTIP DAAM2 DAGLA DAPP1 DARS1 DAXX DBF4 DBI DBT DCAF11 DCAF8 DCBLD2 DCK DCLK2 DCP1A DCP2 DCTD DCUN1D4 DCXR DDB2 DDHD2 DDIT3 DDR2 DDRGK1 DDX11 DDX23 DDX39A DDX42 DDX46 DDX49 DDX50 DDX54 DECR1 DECR2 DELE1 DENND1A DENND2D DENND4B DENR DEPP1 DFFA DFFB DGAT1 DGCR2 DHDDS DHRS12 DHX16 DHX34 DHX8 DIDO1 DIRAS2 DKC1 DLG3 DLGAP5 DLST DMAC2L DMTF1 DMTN DMXL1 DNAAF5 DNAI2 DNAI4 DNAJB2 DNAJB6 DNAJC13 DNAJC28 DNASE1L1 DNM1 DNMT1 DOCK10 DOCK3 DOK3 DOK4 DPT DR1 DRAP1 DRC3 DRG2 DRICH1 DSC1 DSCC1 DTL DTX3 DUS1L DUSP22 DUSP26 DUSP4 DUSP7 DUSP8 DYM DYNC1I2 DYNC1LI2 DYNC2LI1 DYNLT3 DYRK3 DYRK4 DZANK1 E2F2 E2F3 E4F1 EAF2 EBF2 ECHDC3 ECHS1 ECT2 EDC3 EDEM1 EDF1 EEF1D EFCAB14 EFNA4 EFNA5 EGF EGFR EGR2 EHD2 EHD4 EIF2D EIF2S3 EIF3B EIF4A1 EIF4EBP1 ELAVL1 ELF4 ELMO3 ELOA ELOVL4 EMC6 EMC8 EMCN EMP2 EN1 ENAH ENC1 ENDOG ENO3 ENSA ENTPD1 ENTPD3 ENTREP1 ENTREP2 EPAS1 EPB41L4A EPB41L4B EPHA3 EPHB1 EPHB2 EPOR EPS8L2 ERBB4 ERBIN ERF ERH ERI2 ERI3 ERN1 ERP29 ESD ESPL1 ESR2 ESRP1 ESRRG ETFDH ETS2 ETV1 ETV6 EVA1B EVL EXO1 EXOSC7 EXOSC8 EXOSC9 EXTL1 EXTL3 EZH2 F10 F2R F3 FABP4 FAIM FAM107A FAM110B FAM110D FAM149B1 FAM162A FAM20B FAM216A FAM222B FAM32A FAM53C FANCL FARS2 FAS FASTK FASTKD4 FASTKD5 FBL FBN1 FBXL12 FBXL5 FBXL7 FBXO11 FBXO38 FBXW2 FBXW4 FBXW7 FCGR2C FDPS FEM1C FEN1 FEZ2 FGD2 FGF13 FGF14 FGF5 FGFR2 FGFR4 FGR FH FHIT FHL2 FHOD3 FIS1 FKBP14 FKBP9 FKRP FLNB FLOT1 FLOT2 FLRT2 FLT1 FLT4 FMNL1 FOXC2 FOXJ3 FOXN3 FOXO1 FOXO3 FPR1 FRS2 FRS3 FRY FSD1 FUBP1 FUT1 FUT2 FXR2 FZD1 FZD4 FZD5 FZD7 G6PD GAA GABBR2 GABPB1 GABRA1 GABRA4 GABRD GADD45A GADD45G GALE GALK2 GALNT1 GAS2L1 GAS6 GATA3 GATA6 GATAD2A GBX2 GCC2 GCK GCKR GCN1 GDAP2 GDI2 GEMIN2 GEMIN6 GFAP GFOD1 GFPT1 GFRA2 GFUS GGPS1 GHR GINS2 GIPC1 GJA5 GJC2 GLB1 GLI2 GLOD4 GLRX3 GLRX5 GLT8D1 GLT8D2 GLUD1 GLUL GMCL1 GMDS GMFG GMIP GMNN GNA11 GNA14 GNA15 GNB2 GNB5 GNG10 GNG12 GNG3 GNL3 GNRH1 GNS GOLGA4 GOLPH3 GON4L GPATCH1 GPATCH2 GPATCH2L GPATCH3 GPBP1L1 GPD1 GPD1L GPI GPKOW GPLD1 GPM6A GPM6B GPR107 GPR143 GPR157 GPR162 GPR183 GPR19 GPR87 GPRASP1 GPS1 GPX2 GPX7 GRAMD2B GRB10 GREB1 GRIA1 GRIK1 GRIK4 GRIN1 GRIN2C GRK2 GRK4 GRM1 GRM5 GSAP GSPT1 GSPT2 GSTM4 GTF2B GTF2F2 GTF2IRD1 GTF3C5 GTPBP2 GUSB GYG1 H2AC13 H2AC18 H2AX H2BC12 H2BC21 H2BC9 H6PD HACD3 HAL HAUS4 HBB HBP1 HCCS HCFC1 HCFC1R1 HDAC1 HDAC6 HDAC9 HDHD3 HECA HEMK2 HERC3 HERC6 HERPUD1 HEY1 HFE HIGD1B HINFP HIPK1 HJURP HLA-DMA HLA-DPB1 HLA-DQA1 HLA-DRA HLA-F HLF HMGA2 HMGB1 HMGCR HMGN3 HMGN5 HMOX1 HNMT HNRNPA2B1 HNRNPDL HNRNPH1 HNRNPL HOMER2 HOOK2 HOXA11 HOXA2 HOXA3 HOXA7 HOXC6 HOXD3 HPCA HPF1 HPR HPS1 HS2ST1 HSBP1 HSD11B2 HSD17B11 HSDL2 HSP90AB1 HSPB6 HSPD1 HSPE1 HSPG2 HTRA1 HUS1 HUWE1 HYAL4 HYOU1 IARS1 ICAM2 ICAM3 ICAM5 ICMT ID1 IDI1 IDO1 IDS IDUA IER3 IER5 IFI27 IFI35 IFNAR1 IFNGR1 IFRD1 IFT140 IFT27 IFT38 IFT52 IGBP1 IGFBP4 IGHMBP2 IKBKB IKBKE IKBKG IKZF2 IL10 IL10RA IL13RA1 IL17B IL1RN IL23A IL36R IL6R ILF3 ILK ILRUN IMPA1 IMPDH2 INPP5K INSIG1 INTS12 INTS3 IQCE IQSEC2 IRAK3 IRF6 IRF7 IRX5 ISYNA1 ITGA1 ITGA3 ITGA8 ITGAE ITGAV ITGB1BP1 ITGB2 ITM2A ITPKB ITSN2 IVD JADE1 JADE2 JHY JPT1 KALRN KANK1 KANSL1L KARS1 KAT2B KAT6A KAT6B KATNA1 KATNIP KCNA1 KCNAB3 KCNIP2 KCNJ10 KCNJ8 KCNK1 KCNK10 KCNK15 KCNMA1 KCNMB1 KCNMB2 KCNN3 KCNN4 KCNV1 KCTD13 KCTD14 KCTD15 KCTD2 KCTD5 KDELR2 KDELR3 KDM3B KDM4C KDM4D KDM6A KDM6B KDSR KHDC4 KHDRBS1 KHDRBS2 KIAA0319 KIAA0753 KIDINS220 KIF11 KIF15 KIF17 KIF18A KIF23 KIF2C KIF4A KIF5A KIF5C KIT KLHL12 KLHL21 KLHL24 KLHL25 KLHL26 KLHL9 KLKB1 KLRC3 KMT5A KNOP1 KPTN KREMEN2 KRT6B KRT76 KRT9 KTN1 L3MBTL1 LAGE3 LAIR1 LAMA4 LAMB4 LAMC2 LANCL1 LAPTM4A LARP1 LARP4 LARP6 LARP7 LARS2 LCMT2 LCN2 LDB2 LEMD3 LEPR LGALS8 LGMN LHCGR LHFPL2 LIG4 LILRA3 LIN7B LIN7C LIPA LITAF LMBRD1 LMTK2 LONP1 LONRF3 LOXL1 LPAR3 LRCH4 LRIF1 LRP2BP LRP3 LRRC15 LRRC2 LRRC32 LRRN2 LSG1 LSM1 LSM14B LSM3 LSM4 LSM6 LSS LTBP3 LTF LYL1 LYN LYPLA1 LYRM1 LZTS3 MAD2L1 MAD2L1BP MAFB MAG MAGOH MAGOHB MAK MAL MALT1 MAN2B1 MAP2 MAP2K2 MAP3K12 MAP3K13 MAP3K2 MAP3K4 MAP3K6 MAP4K3 MAP4K5 MAP7D3 MAPK10 MAPK1IP1L MAPK8IP2 MAPK8IP3 MAPKAPK2 MAPKAPK3 MAPKAPK5 MAPKBP1 MAPRE2 MARCKSL1 MARK2 MARK3 MAST2 MAST4 MATK MATN2 MAU2 MBNL1 MBNL2 MBOAT2 MBTPS1 MC4R MCCC1 MCF2L MCM3 MCM3AP MCM5 MCM7 MCOLN1 MCOLN3 MCTS1 MEA1 MED17 MED20 MED23 MED24 MED4 MED9 MEGF8 MELK METAP1 METRN METTL13 METTL2B METTL5 MFAP2 MFAP3L MFGE8 MGAT2 MGAT3 MGMT MICA MID2 MINDY1 MINK1 MINPP1 MLF2 MMP1 MMRN2 MMUT MNT MOAP1 MOB1A MOB3B MOCS3 MORC3 MORF4L1 MOSPD2 MPG MPHOSPH9 MPRIP MPZL2 MREG MRFAP1L1 MRM1 MROH7 MRPL15 MRPL20 MRPL23 MRPL33 MRPL4 MRPL42 MRPS33 MRPS34 MRPS35 MSH2 MSH6 MSL1 MSRB2 MSX1 MTCH1 MTCH2 MTCL1 MTHFD2L MTIF2 MTMR2 MTMR4 MTNAP1 MTO1 MTOR MTSS2 MUC1 MUL1 MVP MYC MYCBP MYCBP2 MYF5 MYG1 MYH11 MYL12A MYL12B MYLK MYO10 MYO19 MYO1D MYO6 MYOM1 MYRIP MZB1 MZF1 N4BP1 N4BP2L1 NAA50 NAAA NACC2 NALF1 NANS NAP1L1 NAP1L4 NAV2 NCAPD2 NCAPG2 NCBP1 NCBP2 NCOA1 NCOA3 NCS1 NCSTN NDC1 NDOR1 NDST3 NDUFAB1 NDUFB7 NDUFS3 NDUFS7 NECAP1 NECTIN3 NEIL3 NEK2 NELFB NELL2 NEMP1 NETO2 NEU1 NEU3 NEUROD2 NEUROD6 NFATC3 NFATC4 NFE2L2 NFE2L3 NFIX NFKB2 NFKBIB NFKBIE NFRKB NFS1 NGDN NGFR NHLH1 NINJ2 NIPA2 NIPSNAP1 NIPSNAP3B NISCH NIT2 NLGN3 NLRP2 NLRX1 NMB NME4 NMI NOAZFP NOL3 NOL4 NOL8 NOP53 NOSIP NOTCH1 NOVA2 NOX4 NPC1 NPC2 NPDC1 NPHP4 NPM1 NPM3 NPY NR1H2 NR2F2 NR4A3 NR6A1 NRAS NRDC NRL NRN1 NRXN2 NRXN3 NSFL1C NSMCE4A NSMF NT5C NT5DC3 NTRK2 NTSR2 NUAK1 NUBPL NUDT2 NUDT9 NUP153 NUP160 NUP205 NUP62 NXF1 OAZ2 OBSL1 OCRL OGA OGFOD3 OGG1 OIP5 OLFM1 OPTN OR12D2 OR12D3 ORAI3 ORC4 OS9 OSBPL2 OSBPL9 OSTF1 OSTM1 OVOL2 OXCT1 OXSM P2RX4 P2RX5 P2RY1 P2RY13 P3H1 P4HA2 PAAF1 PABPC1 PACC1 PACRG PACSIN3 PAFAH1B1 PAFAH2 PAIP2B PAK1 PAK5 PALB2 PALM PAN2 PAOX PARM1 PARP12 PARP16 PARP2 PARP4 PARP6 PARP8 PARPBP PARVA PAWR PBK PCBD1 PCBP2 PCBP4 PCDH1 PCDH12 PCDH7 PCDH8 PCF11 PCLAF PCMTD2 PCSK7 PCYT2 PDCD1LG2 PDCD4 PDCD6IP PDE1B PDE6B PDE7B PDE8A PDGFA PDGFC PDHA1 PDIA2 PDIA5 PDLIM2 PDPR PDS5A PDS5B PDXDC1 PDZD7 PEBP1 PECR PEMT PENK PEX11A PEX16 PEX5 PEX5L PEX7 PFAS PFKP PGM1 PGRMC1 PHB1 PHF1 PHF10 PHKA1 PHKB PHKG2 PHLPP2 PHTF1 PHYHIP PI4K2A PIDD1 PIGC PIGF PIGN PIGT PIGV PIK3CB PIK3IP1 PIK3R3 PIN4 PIP4K2B PIP4K2C PITPNB PKD1 PKMYT1 PKP1 PKP2 PLA2G15 PLA2R1 PLAGL2 PLAU PLAUR PLCH2 PLCL1 PLEKHA2 PLEKHF1 PLEKHG6 PLEKHM2 PLEKHO2 PLK1 PLK2 PLOD1 PLOD3 PLPBP PLPPR1 PLS1 PLSCR1 PLXNA1 PLXNB2 PLXNB3 PMAIP1 PMEPA1 PMF1 PMM2 PMP2 PMS1 PNISR PNKP PNMA8A PNO1 PNOC PNPLA6 PNRC1 POLA2 POLB POLDIP2 POLE2 POLI POLR2F POLR3C POLR3F POLR3K POM121 POMGNT1 POP5 POR POSTN POU2AF1 POU6F1 PPARA PPARD PPAT PPBP PPFIA3 PPIP5K1 PPM1G PPP1CA PPP1CC PPP1R12A PPP1R13B PPP1R13L PPP1R14B PPP1R15A PPP1R37 PPP2CB PPP2R2A PPP2R2B PPP2R5B PPP3CA PPT1 PRAF2 PRAMEF10 PRC1 PRCP PRDM1 PRDM13 PRDM2 PRDX1 PRDX3 PRELP PRKAA2 PRKAR1B PRKCD PRKCG PRKCH PRKCQ PRKD3 PRKG1 PRKN PRKRA PRKX PRMT1 PRMT5 PRORP PROS1 PROZ PRPF18 PRPF31 PRR15L PRR16 PRRG4 PRSS16 PRSS22 PRUNE1 PSAT1 PSD3 PSG2 PSMA3 PSMA6 PSMB1 PSMB3 PSMB6 PSMC2 PSMC6 PSMD11 PSMD12 PSMD14 PSMD3 PSMD8 PSME2 PSME4 PSMF1 PTAFR PTCD2 PTEN PTGES PTGES3 PTGS1 PTGS2 PTH1R PTK2B PTK6 PTMA PTP4A2 PTPN12 PTPN14 PTPN22 PTPN4 PTPN9 PTPRD PTPRE PTPRF PTPRH PTPRO PTS PUM1 PURA PUS7L PXMP2 PYCR1 PYGL QDPR QPCT QRICH1 QSOX1 QTRT2 R3HCC1 R3HCC1L R3HDM2 RAB11FIP2 RAB20 RAB25 RAB27A RAB28 RAB31 RAB33B RAB36 RAB3A RAB3B RAB4A RAB5IF RAB6A RABAC1 RAC3 RACGAP1 RAD51D RAD52 RAD9A RADX RAE1 RALA RALGDS RALY RANBP17 RAP1GDS1 RAP2B RARS1 RASA4 RASAL2 RASL11B RBBP7 RBKS RBM10 RBM14 RBM15 RBM25 RBM26 RBM28 RBM34 RBM48 RBM5 RBM6 RBMX RBP4 RBPMS RCAN2 RCC1L RCN2 RECQL5 REEP4 REL RELB RESF1 REST RETREG2 REV3L RFC4 RFK RFNG RFPL2 RFXAP RGS16 RGS2 RGS20 RHBDF1 RHOA RHOBTB1 RHOC RHOF RHOQ RIC3 RIMS1 RING1 RIPK1 RIPK2 RIPOR1 RIT1 RIT2 RMC1 RMDN3 RNASE6 RNASET2 RNF111 RNF114 RNF128 RNF216 RNF25 RNF31 RNF39 RNFT2 RNGTT RNMT ROCK1 ROGDI RPAP2 RPF1 RPL17 RPL26L1 RPL28 RPL31 RPL35A RPL36 RPL36AL RPL37 RPL37A RPL39L RPL6 RPLP0 RPLP1 RPN1 RPP14 RPP38 RPS13 RPS14 RPS15A RPS24 RPS27 RPS27A RPS4X RPS5 RPS6KB1 RPS9 RPSA RPUSD2 RRAD RRM1 RRN3 RRP8 RRS1 RSAD2 RSF1 RSU1 RTF1 RTRAF RUBCN RUBCNL RUSC2 RUSF1 RUVBL1 RXYLT1 S100A10 S100A2 S1PR5 SAC3D1 SACK1E SACS SAE1 SAFB2 SALL2 SAP130 SAP30 SARAF SATB1 SBF1 SCAF8 SCAMP2 SCAPER SCARB1 SCARF1 SCCPDH SCD SCG2 SCML1 SCP2 SCRG1 SCRN1 SCRN3 SDC2 SDC3 SDHB SDHC SEC13 SEC23A SEC23IP SEC24D SECISBP2 SELENBP1 SELL SELP SEMA4D SEMA6B SERPINA1 SERPINB13 SERTAD3 SETD5 SEZ6L2 SFPQ SGCB SGPL1 SGTA SH3BGR SH3GL2 SHB SHC1 SHFL SHLD2 SHMT2 SHOC2 SIDT2 SIGLEC9 SINHCAF SIRT3 SIRT4 SKI SKIC2 SKIC8 SKP1 SLC12A6 SLC12A9 SLC13A3 SLC14A1 SLC16A6 SLC1A4 SLC23A2 SLC24A2 SLC25A13 SLC25A15 SLC25A22 SLC25A23 SLC25A32 SLC26A4 SLC26A6 SLC27A2 SLC27A5 SLC27A6 SLC28A3 SLC2A11 SLC34A2 SLC35A1 SLC35A3 SLC35B1 SLC35D1 SLC37A4 SLC38A6 SLC38A7 SLC39A1 SLC39A6 SLC3A2 SLC44A1 SLC4A3 SLC52A2 SLC61A1 SLC7A8 SLC9A2 SLCO2A1 SLCO4A1 SLIT1 SLK SMAD3 SMARCA4 SMARCE1 SMC1A SMC4 SMG5 SMNDC1 SMTN SNAP25 SNAPC1 SNAPC4 SNAPC5 SNCB SNCG SNF8 SNRNP25 SNRPB SNRPC SNRPD1 SNRPD2 SNRPE SNRPG SNUPN SNW1 SNX1 SNX11 SNX13 SNX24 SNX27 SNX6 SOCS2 SOD2 SORBS3 SORD SORL1 SOS1 SOSTDC1 SOX2 SOX3 SOX4 SP1 SP4 SPAG5 SPATA2 SPATS2 SPC25 SPCS3 SPDL1 SPG11 SPIDR SPINT1 SPOCK1 SPTBN5 SQOR SQSTM1 SRC SREBF2 SRGAP3 SRM SRP14 SRP54 SRPK1 SRPRB SRPX SRRT SRSF3 SRSF6 SRSF7 SS18L2 SSBP1 SSBP2 SSBP3 SSR1 SSX7 ST18 ST3GAL1 ST3GAL5 ST7 ST8SIA1 STARD5 STAT1 STAT4 STEEP1 STIMATE STK10 STK38L STMN1 STMN2 STRN3 STS STX1A STX4 STX6 STXBP1 STYK1 SUCLA2 SUCLG2 SUGP1 SULT1A2 SULT1B1 SULT1E1 SULT2B1 SUMO3 SUN2 SUPT16H SUPT4H1 SUV39H1 SV2A SVIL SYBU SYK SYNCRIP SYNDIG1 SYNGR1 SYNGR2 SYNGR3 SYNJ2BP SYT11 SYT5 SZT2 TACC1 TADA3 TAF10 TAF1C TAF5 TAF7 TAGLN TAOK2 TAPBP TARS2 TAS2R16 TASOR TASOR2 TATDN2 TAX1BP1 TBC1D10B TBC1D12 TBC1D16 TBC1D30 TBC1D31 TBC1D8B TBC1D9B TBCA TBL2 TBP TBPL1 TBX2 TBX6 TBXA2R TCEA1 TCEAL4 TCF21 TCF3 TCFL5 TCIRG1 TCP11L1 TCTA TCTN1 TCTN3 TDP1 TDRD7 TEAD4 TECR TEF TEFM TEK TERF1 TERF2IP TERT TESK2 TEX10 TEX2 TF TFB2M TFE3 TFEB TFF3 TFPT TGFB3 TGFBR1 TGFBR2 TGOLN2 THAP3 THAP4 THAP7 THOC6 THOC7 THUMPD2 THY1 TICAM1 TIMM10 TIMM13 TIMM17B TIMM22 TIMM8A TIPARP TIPIN TIPRL TJAP1 TLE3 TLN2 TM4SF1 TM4SF5 TM7SF2 TM9SF2 TM9SF3 TMA16 TMBIM4 TMC6 TMED1 TMED9 TMEFF1 TMEM109 TMEM11 TMEM151B TMEM158 TMEM184B TMEM185B TMEM204 TMEM242 TMEM258 TMEM35A TMEM39B TMEM41B TMEM50A TMEM70 TMEM94 TMEM97 TMEM9B TMLHE TMPO TMT1A TMX1 TNC TNFAIP3 TNFRSF10B TNFRSF12A TNFSF9 TNMD TNN TNNI2 TNNT2 TNPO2 TOLLIP TOM1 TOMM40 TOP2A TOP2B TOP3A TOR1A TOR3A TOX TP53 TP63 TP73 TPM1 TPMT TPO TPP1 TPP2 TPRA1 TPX2 TRAF5 TRAF6 TRAFD1 TRAIP TRAK2 TRAM1 TRANK1 TRAPPC13 TRAPPC14 TRAPPC4 TRAPPC6A TREX2 TRHDE TRIM13 TRIM14 TRIM2 TRIM21 TRIM22 TRIM23 TRIM28 TRIM29 TRIM3 TRIM45 TRIM5 TRIM52 TRIP13 TRIP6 TRMO TRMT61A TRMU TRPC6 TRPM1 TRPS1 TRPV2 TSC1 TSC22D3 TSC22D4 TSG101 TSGA10 TSKS TSKU TSLIG2 TSLIG3A TSNAX TSNAXIP1 TSPAN13 TSPAN15 TSPAN6 TSPAN8 TSPO TSPOAP1 TSSC4 TTBK2 TTC12 TUBB TUBB4A TUBB6 TUBGCP5 TUFM TUT4 TXNIP TXNL4A TXNRD1 TYK2 TYROBP TYW2 U2SURP UAP1 UBA6 UBE2E1 UBE2G2 UBE2J1 UBE2S UBE2V2 UBE2Z UBFD1 UBP1 UBQLN2 UBR2 UBR7 UCN UFC1 UFD1 UFL1 UFM1 UIMC1 ULBP2 UNC119 UNC119B UNC93B1 UQCRC2 USF2 USP1 USP10 USP12 USP3 USP34 USP46 USP7 USP8 UTP3 VAPB VASH1 VAV3 VCP VDR VEZF1 VIPAS39 VIPR1 VKORC1 VPS13B VPS16 VPS4B VPS52 VPS8 VRK3 VSIG10 VTI1B WAPL WASF2 WASHC5 WDR19 WDR25 WDR3 WDR33 WDR43 WDR45 WDR45B WDR55 WDR7 WDTC1 WFDC1 WFS1 WHRN WIF1 WNT5A WNT6 WRAP53 WSB2 WSCD1 XBP1 XPC XPNPEP1 XPNPEP3 XPO1 XPOT YAF2 YAP1 YARS2 YIPF3 YIPF4 YJU2B YLPM1 YOD1 YRDC YTHDF1 YTHDF2 YWHAE YWHAH YY1 ZBTB11 ZBTB17 ZBTB18 ZBTB7A ZC2HC1C ZC4H2 ZDHHC6 ZER1 ZFC3H1 ZFP2 ZFR2 ZKSCAN4 ZKSCAN7 ZKSCAN8 ZMIZ2 ZMPSTE24 ZMYM2 ZMYM3 ZNF106 ZNF135 ZNF14 ZNF143 ZNF146 ZNF154 ZNF174 ZNF180 ZNF195 ZNF202 ZNF217 ZNF22 ZNF225 ZNF235 ZNF239 ZNF292 ZNF329 ZNF331 ZNF34 ZNF343 ZNF415 ZNF444 ZNF446 ZNF45 ZNF484 ZNF500 ZNF506 ZNF510 ZNF512B ZNF550 ZNF574 ZNF576 ZNF609 ZNF623 ZNF667 ZNF672 ZNF675 ZNF688 ZNF696 ZNF711 ZNF764 ZNF768 ZNF79 ZNF93 ZNHIT3 ZPR1 ZSWIM8 ZWILCH
